Gene lists read by software from the paper's tables and supplementary files (Rummagene). Names were converted to human gene symbols, whatever the organism studied; row order is not kept.

Genes (7): CD79B, MET, RPTOR, SDHA, TERT, TP53, TRIP13
Column: CTM2-15-e70338-s005.docx-0-Gene

Genes (5): ARID1A, KDM5A, MET, NOTCH3, SDHA
Column: CTM2-15-e70338-s007.docx-0-Gene

Paper: PMC12120261
